Paper: PMC11192936
Gene lists read by software from the paper's tables and supplementary files (Rummagene). Names were converted to human gene symbols, whatever the organism studied; row order is not kept.

Column: 41420_2024_Article_2068.nxml-Table_2-Gene_symbol
Genes (75): STAT2 BAZ2A HDAC1 PRMT5 CKAP4 LRIG1 HMOX1 FBXW7 ZAP70 CTLA4 CHEK1 LAX1 FAT1 HDAC7 WEE1 RB1 BLNK RPS15 MYC PAX5 CLEC17A MCL1 XPO1 SCARF1 MID1IP1 SYK CDC25A HDAC3 TP53 CCN2 LYN ATM EZH2 ARID1A BTK IKZF3 MYD88 FUT5 FCGR2B RNF41 BIRC3 CCND1 IRX5 SAMHD1 GDF7 RBL2 SETD2 CCNE1 CRY1 RASSF5 BCL2 QTGAL CXCR5 CD38 TCL1A DKC1 CLEC3B E2F7 TP63 CTBP2 NFKBIE LEF1 SF3B1 ATP2B4 NOTCH1 FOXO3 PIGR TNF MAPK8 CHD2 MAPK13 C1S NFATC1 HMOX2 TMCC3
